Paper: PMC3363338
Source: Rummagene, which extracts columns of genes from supplementary tables. Genes are given as human symbols even where the study used another organism, and not in the table's order.

Column: dds098.nxml--Gene
Caption: disease susceptibility and gene expression share the same underlying causal variant, i.e. unlikely that T**1**  Twenty-one probes which are consistent with colocalization of monocyte expression signals and T1D association (P > 0.0008)AFF3EZRRSPH3RNLSCLECL1DCAF16SUOXTSPAN31FAM119BTSFMGPR183CCDC101DEXILOC642755SMARCE1CD226ICAM4ICAM3PRKD2FKRPFAM3A
Genes (19): AFF3, CD226, DCAF16, DEXI, EEF1AKMT3, EZR, FAM3A, FKRP, GPR183, ICAM3, ICAM4, PRKD2, RNLS, RSPH3, SGF29, SMARCE1, SUOX, TSFM, TSPAN31
